Source: Rummagene, which extracts columns of genes from supplementary tables. Genes are given as human symbols even where the study used another organism, and not in the table's order.

Genes (39): ACAN, ACTA2, ADIPOQ, ALPL, ATF1, ATF4, BGN, CCNB2, CD248, CD44, COL1A1, COL3A1, DCN, DLX3, DLX5, EZH1, EZH2, FOSL1, GAPDH, H4C14, IBSP, ID1, ID3, KLF10, MEF2C, MGP, MSX2, NKX3-1, PRRX1, RUNX1, RUNX2, RUNX3, SATB2, SOX4, SOX9, SP1, SUV39H1, SUV39H2, TRPS1
Column: v1.xml-Table_2-Gene_ID

Paper: PMC5054723
